Source: Rummagene, which extracts columns of genes from supplementary tables. Genes are given as human symbols even where the study used another organism, and not in the table's order.

Genes (277): ADAMTS14, ADAMTS5, ADCY1, ADD2, ADGRA3, ADGRL3, AFF2, AKR1C2, AMPH, ANGPT1, ANGPT2, ANGPTL2, APBA1, ARHGAP36, ATP2B1, ATP8A1, ATP8A2, AUTS2, BAALC, BACH2, BCL11A, BEX4, BICC1, BMP2, BMP4, BMPR1B, C14orf132, C3AR1, C3orf80, CADPS, CAMK1G, CCDC102B, CCDC152, CCL7, CD24, CDH11, CDH18, CDH23, CMPK2, COL11A1, COL14A1, COL24A1, CPE, CPEB1, CSMD2, CTSK, CTTNBP2, DACT3, DIO2, DKK2, DLK1, DNM1, DPPA4, DRAXIN, DSP, EDA2R, EDNRA, EDNRB, ELAVL2, ELFN1, ELN, EMB, EMCN, EN1, ENOX1, ENPP1, EPHA5, EPHB6, FAM171B, FAT3, FBLN1, FOXF2, FOXG1, FOXQ1, FRAS1, FRMD5, FZD1, GABRA3, GABRA5, GAP43, GASK1B, GATA3, GLT8D2, GPAT3, GPM6B, GPNMB, GREM2, GRIN2A, GUCY1A1, GUCY1A2, GUCY1B1, HAPLN1, HHIP, HMCN1, ID4, IFI44L, IFIH1, IFIT1, IFIT2, IFIT3, IL16, IL17RD, IL1B, IL4I1, ISG15, ISLR, ITGA11, ITGB8, ITPKB, JAKMIP2, JMY, KALRN, KANK4, KANSL1L, KCNA1, KCNJ8, KCNK1, KDR, KHDRBS3, KIAA1549, KIF26B, LAMA2, LDB2, LGALS9, LONRF2, LPAR3, LRATD1, LRFN5, LRRC4C, LRRTM2, LSAMP, LUM, LURAP1L, LUZP2, MAB21L2, MACROH2A2, MAFB, MAP2K6, MEGF10, MEX3A, MFAP4, MMP13, MMP16, MMP2, MN1, MSX1, MX1, MX2, MXRA5, MXRA8, NCAM1, NDN, NEO1, NETO1, NFATC4, NHS, NKD1, NOVA2, NR4A2, NRG1, OAS1, OLFM2, OLFML2B, OLR1, PCDH1, PCDH10, PCDH17, PCDH18, PCDHGA10, PCDHGB7, PCSK5, PDE1A, PDE7B, PDZRN3, PFKFB2, PIEZO2, PITX2, PLCL2, PLEKHG1, PLK2, PLXDC2, PLXNA4, PMEPA1, POSTN, POU2F2, PPFIA2, PRDM16, PROC, PROX1, PRR16, PRRX1, PRRX2, PRSS22, PRXL2A, PTGFRN, PTHLH, PTN, PTPRD, PWWP3B, RAB27B, RASEF, RFTN2, RFX8, RGMA, RGS16, RIGI, RIPOR3, RND3, RNF112, RNF144A, RSAD2, RUNX1T1, SALL1, SATB1, SATB2, SCN2A, SELENOP, SEMA5A, SERTAD4, SESN3, SHC4, SLC1A3, SMAD1, SMO, SNCAIP, SOD3, SOX11, ST8SIA1, ST8SIA4, SULF1, SULF2, SYNPO2, SYT14, SYT7, SYTL5, TAMALIN, TCEAL7, TCF4, TCF7, TENM3, TGFB2, TGFB3, THSD7A, TMEM119, TMEM130, TMEM132D, TMEM150C, TMEM52B, TMEM86A, TMSB15A, TNFAIP6, TNFRSF11B, TNFRSF21, TNFSF10, TP53INP1, TRHDE, TRO, TRPA1, TSPAN11, VASH2, VCAN, VEGFD, VSNL1, VSTM4, WNT7B, ZC4H2, ZFTA, ZIC1, ZNF365, ZNF385D, ZNF503, ZNF521, ZNF608, ZNF711, ZNF804A, ZNF853, ZSCAN2
Column: DataSheet_3.xlsx-Relationship_between_DEGs-Unnamed_2
Caption: downregulated during Neisseria and Borrelia infection was 157 and 97, respectively (Figure 4B and **Supplementary Data Sheet 3**)  Click here for additional data file

Genes (141): AADAC, ACTG2, ADAM8, ADM, ADPRHL1, AK4, ALOX15B, ANG, ANGPTL4, ANO4, AOX1, ARFGEF3, ARG2, ART4, ATP8B3, BAIAP2L1, BAIAP3, BHLHE40, C2orf72, C5orf46, CA9, CALB2, CALHM6, CCL26, CCN4, CCND2, CDH15, CFAP96, CHI3L2, CHRNA9, CHST2, CILP, CILP2, CKB, CLDN7, COXFA4L2, CRHBP, CRYAB, CXCL5, CYP1B1, DAW1, DGAT2, DIRAS3, DNER, DUSP2, EDN2, EEF1A2, EGLN3, ERFE, ERRFI1, F11R, F3, FGF23, FGG, FLVCR2, GABBR2, GADD45B, GAL3ST1, GCNT1, GDF6, GJB2, H2BC8, HES2, HIF3A, HILPDA, HSD3B7, ICAM5, IL33R, INHBB, KANK3, KCNC4, KISS1R, L1CAM, LEP, LMCD1, LOX, LOXL2, LOXL3, LRG1, MEDAG, MEI1, MEST, MFAP5, MMP1, MMP9, MT1E, MT1X, MT3, NAGS, NEDD9, NGEF, NOG, NXPH4, OSCAR, PBX4, PDE2A, PER1, PF4, PI3, PKP2, PNCK, PPP1R14C, PPP2R2C, PRG4, PTGIS, PTGS1, PTPRF, PTPRH, RAB6B, RASGEF1A, RCSD1, RIPOR2, RRAGD, RRAS, SAA1, SAA2, SACK1A, SERPINE1, SLAMF8, SLCO2A1, SLPI, SORBS1, SPAG4, SPP1, SULT1B1, SYNGR3, SYT5, SYTL3, TBX21, TESMIN, TLR2, TMEM116, TMOD1, TNNT1, TOX2, TREM1, TSC22D3, VSTM2L, WSCD1, ZBTB16, ZP1
Column: DataSheet_3.xlsx-Relationship_between_DEGs-Unnamed_5
Caption: downregulated during Neisseria and Borrelia infection was 157 and 97, respectively (Figure 4B and **Supplementary Data Sheet 3**)  Click here for additional data file

Genes (140): AADAC, ACTG2, ADAM8, ADM, ADPRHL1, AK4, ALOX15B, ANG, ANGPTL4, ANO4, AOX1, ARFGEF3, ARG2, ART4, ATP8B3, BAIAP2L1, BAIAP3, BHLHE40, C2orf72, C5orf46, CA9, CALB2, CALHM6, CCL26, CCN4, CCND2, CDH15, CFAP96, CHI3L2, CHRNA9, CHST2, CILP, CILP2, CKB, CLDN7, COXFA4L2, CRHBP, CRYAB, CXCL5, CYP1B1, DAW1, DGAT2, DIRAS3, DNER, DUSP2, EDN2, EEF1A2, EGLN3, ERFE, ERRFI1, F11R, F3, FGF23, FGG, FLVCR2, GABBR2, GADD45B, GAL3ST1, GCNT1, GDF6, GJB2, HES2, HIF3A, HILPDA, HSD3B7, ICAM5, IL33R, INHBB, KANK3, KCNC4, KISS1R, L1CAM, LEP, LMCD1, LOX, LOXL2, LOXL3, LRG1, MEDAG, MEI1, MEST, MFAP5, MMP1, MMP9, MT1E, MT1X, MT3, NAGS, NEDD9, NGEF, NOG, NXPH4, OSCAR, PBX4, PDE2A, PER1, PF4, PI3, PKP2, PNCK, PPP1R14C, PPP2R2C, PRG4, PTGIS, PTGS1, PTPRF, PTPRH, RAB6B, RASGEF1A, RCSD1, RIPOR2, RRAGD, RRAS, SAA1, SAA2, SACK1A, SERPINE1, SLAMF8, SLCO2A1, SLPI, SORBS1, SPAG4, SPP1, SULT1B1, SYNGR3, SYT5, SYTL3, TBX21, TESMIN, TLR2, TMEM116, TMOD1, TNNT1, TOX2, TREM1, TSC22D3, VSTM2L, WSCD1, ZBTB16, ZP1
Column: DataSheet_3.xlsx-Relationship_between_DEGs-Unnamed_6
Caption: downregulated during Neisseria and Borrelia infection was 157 and 97, respectively (Figure 4B and **Supplementary Data Sheet 3**)  Click here for additional data file

Genes (124): ADAMTS7, ADRA1D, AGTR1, AMOT, ANK3, APCDD1, APOE, ARAP2, ARMC9, ATP1B2, ATRNL1, BCL9, C11orf96, CACNA1G, CBLN2, CBX2, CCL2, CD69, COL16A1, CRISPLD1, CRMP1, CSRNP3, CXCL10, CXCL2, DCLK1, DENND2C, DTNA, EDN1, EFS, EPHA7, EPSTI1, FAM13C, FAM227A, FAM43A, FGF7, FHOD3, FMOD, GBP4, GDF7, GEM, HELZ2, HERC5, HOXB3, HTR7, HUNK, ID2, IFI44, IGDCC4, IL1A, IRX1, KCNAB3, KCND2, KIAA1217, KIF26A, KITLG, LCTL, LDLR, LPAR6, LRP4, LRRC2, LRRC32, MAN1A1, MEIS1, MFAP3L, MMP11, MMRN2, MSI1, NFKBIE, NINL, NOTUM, NR4A3, OAS2, OAS3, OASL, OSBPL3, PARP9, PCDH7, PI15, PLPP3, PNMA6A, PRR4, PTPN13, RAB7B, RAB9B, RAPGEF4, RERG, RGS1, RHOJ, RTP4, SAMD9, SAMD9L, SERPINF1, SFMBT2, SGCD, SLC5A3, SLC7A8, SLIT2, SNX30, SPEG, STAT1, SVIL, SYT1, TBX2, TDO2, TMEFF2, TMEM108, TMEM117, TMEM169, TMEM200C, TMEM26, TNFSF11, TRAF1, TRIL, TSC22D1, UNC5C, VAV3, VCAM1, WNT11, XAF1, ZCCHC12, ZCCHC14, ZFP14, ZNF516, ZSWIM4
Column: DataSheet_3.xlsx-Relationship_between_DEGs-Unnamed_9
Caption: downregulated during Neisseria and Borrelia infection was 157 and 97, respectively (Figure 4B and **Supplementary Data Sheet 3**)  Click here for additional data file

Genes (125): ADAMTS7, ADRA1D, AGTR1, AMOT, ANK3, APCDD1, APOE, ARAP2, ARMC9, ATP1B2, ATRNL1, BCL9, C11orf96, CACNA1G, CBLN2, CBX2, CCL2, CD69, COL16A1, CRISPLD1, CRMP1, CSRNP3, CXCL10, CXCL2, DCLK1, DENND2C, DTNA, EDN1, EFS, EPHA7, EPSTI1, FAM13C, FAM227A, FAM43A, FGF7, FHOD3, FMOD, GBP4, GDF7, GEM, HELZ2, HERC5, HOXB3, HTR7, HUNK, ID2, IFI44, IGDCC4, IL1A, IRX1, KCNAB3, KCND2, KIAA1217, KIF26A, KITLG, LCTL, LDLR, LPAR6, LRP4, LRRC2, LRRC32, MAN1A1, MEIS1, MFAP3L, MMP11, MMRN2, MSI1, NCOR2, NFKBIE, NINL, NOTUM, NR4A3, OAS2, OAS3, OASL, OSBPL3, PARP9, PCDH7, PI15, PLPP3, PNMA6A, PRR4, PTPN13, RAB7B, RAB9B, RAPGEF4, RERG, RGS1, RHOJ, RTP4, SAMD9, SAMD9L, SERPINF1, SFMBT2, SGCD, SLC5A3, SLC7A8, SLIT2, SNX30, SPEG, STAT1, SVIL, SYT1, TBX2, TDO2, TMEFF2, TMEM108, TMEM117, TMEM169, TMEM200C, TMEM26, TNFSF11, TRAF1, TRIL, TSC22D1, UNC5C, VAV3, VCAM1, WNT11, XAF1, ZCCHC12, ZCCHC14, ZFP14, ZNF516, ZSWIM4
Column: DataSheet_3.xlsx-Relationship_between_DEGs-Unnamed_10
Caption: downregulated during Neisseria and Borrelia infection was 157 and 97, respectively (Figure 4B and **Supplementary Data Sheet 3**)  Click here for additional data file

Genes (126): ACADS, ADAMTS15, ADAMTS9, AFAP1L1, AK5, AKAP3, ALDOC, ALOX5AP, ANKRD1, ANKRD37, ARHGAP45, ASCL2, BICDL2, BNIP3, C11orf65, C17orf114, C1QL2, C1orf115, CCL28, CDA, CDK18, CGA, CKMT2, CLDND2, CPNE7, CXCR4, CYP2S1, DEPP1, DHRS3, DNAH11, EDDM13, ENO2, ENTHD1, ESX1, F10, FAM174B, FBLN7, FGD4, FSTL3, GAL, GALK1, GALNT15, GPR143, GPR157, GYS1, H3C10, HLA-DPA1, HLA-G, HSBP1L1, ICAM3, IFNLR1, IL1R2, IP6K3, ISM2, ITGA5, ITPKC, KCNG1, KLHL26, KRT8, LOXL4, MAOA, MAST1, MCRIP2, MELTF, METTL26, MPP2, MT1A, MT1M, MT2A, MYADM, MYORG, N4BP3, NDRG1, NGFR, NKAPL, NOL3, NR5A2, OLAH, ORC1, OTOF, PPL, PPP1R3G, PRSS16, PTK2B, PYGL, RAB20, RAC3, RARB, RGS5, RHBDF2, RHBDL2, RHCG, RIPK4, RNF227, RORA, RSPH9, SEC14L2, SLA, SLC13A3, SLC16A6, SLC2A3, SLC2A5, SLC38A5, SLC6A8, SMAD6, SPINK1, SULT1E1, SYNPO, TCAF2, TCEA3, TG, TGFBR3L, THBS4, TIPE3, TMEM144, TMEM74B, TMEM91, TPBGL, TPD52, TSPAN13, VSIR, WDR31, WNK4, XIRP1, ZNF296, ZNF560
Column: DataSheet_3.xlsx-Relationship_between_DEGs-Unnamed_13
Caption: downregulated during Neisseria and Borrelia infection was 157 and 97, respectively (Figure 4B and **Supplementary Data Sheet 3**)  Click here for additional data file

Genes (126): ACADS, ADAMTS15, ADAMTS9, AFAP1L1, AK5, AKAP3, ALDOC, ALOX5AP, ANKRD1, ANKRD37, ARHGAP45, ASCL2, BICDL2, BNIP3, C11orf65, C1QL2, C1orf115, CCL28, CDA, CDK18, CGA, CKMT2, CLDND2, CPNE7, CXCR4, CYP2S1, DEPP1, DHRS3, DNAH11, EDDM13, ENO2, ENTHD1, ESX1, F10, FAM174B, FBLN7, FGD4, FSTL3, GAL, GALK1, GALNT15, GPR143, GPR157, GYS1, H3C10, HLA-DPA1, HLA-G, HSBP1L1, ICAM3, IFNLR1, IGSF9B, IL1R2, IP6K3, ISM2, ITGA5, ITPKC, KCNG1, KLHL26, KRT8, LOXL4, MAOA, MAST1, MCRIP2, MELTF, METTL26, MPP2, MT1A, MT1M, MT2A, MYADM, MYORG, N4BP3, NDRG1, NGFR, NKAPL, NOL3, NR5A2, OLAH, ORC1, OTOF, PPL, PPP1R3G, PRSS16, PTK2B, PYGL, RAB20, RAC3, RARB, RGS5, RHBDF2, RHBDL2, RHCG, RIPK4, RNF227, RORA, RSPH9, SEC14L2, SLA, SLC13A3, SLC16A6, SLC2A3, SLC2A5, SLC38A5, SLC6A8, SMAD6, SPINK1, SULT1E1, SYNPO, TCAF2, TCEA3, TG, TGFBR3L, THBS4, TIPE3, TMEM144, TMEM74B, TMEM91, TPBGL, TPD52, TSPAN13, VSIR, WDR31, WNK4, XIRP1, ZNF296, ZNF560
Column: DataSheet_3.xlsx-Relationship_between_DEGs-Unnamed_14
Caption: downregulated during Neisseria and Borrelia infection was 157 and 97, respectively (Figure 4B and **Supplementary Data Sheet 3**)  Click here for additional data file

Genes (60): ACTR5, ADAMTS4, ADM2, ALOXE3, APBB1IP, ASPHD1, CADM3, CAPN12, CAVIN4, CCL20, CLMB, CPA4, CRLF1, CTSV, CUTC, CXCL1, CXCL3, CXCL8, DENND3, DMBT1, DNAH5, EDA, FERMT1, FLNC, GALNT9, GLRX, H4C5, HEYL, HROB, IL32, ITGB3, KCNE4, LPO, LRAT, MAPK8IP2, NAMPT, NOD2, P4HA3, PDE4C, PIWIL2, PLA2G4D, PLEKHA7, PLEKHN1, PLS1, PROSER2, PTX3, RAMP1, RASL12, RGS14, SEMA4D, SLC8A3, SLCO4A1, SOCS2, SPACDR, SPINT2, TAGLN, TBXA2R, TICAM1, TIMP3, ZDHHC19
Column: DataSheet_3.xlsx-Relationship_between_DEGs-Unnamed_17; DataSheet_3.xlsx-Relationship_between_DEGs-Unnamed_18
Caption: downregulated during Neisseria and Borrelia infection was 157 and 97, respectively (Figure 4B and **Supplementary Data Sheet 3**)  Click here for additional data file

Genes (83): AADAT, ABCB4, ACVR2A, ADAMTS3, ANKH, ARHGAP20, ATP6V1G2, B4GALNT4, CACHD1, CACNA1C, CACNG8, CAMK4, CCN5, CHSY3, COLEC12, CORO6, CYB5R2, DDIT4L, DES, DGKI, ENPP2, EPHB3, EYA1, FAM124A, FAM180A, FGF12, FIGNL2, GOLGA8B, GPC2, GPR63, GRIK2, GRIP1, IFI6, KCNS3, LENG8, LRRC4, LRRN3, MAPK10, MATCAP1, MBNL3, MERTK, NAALAD2, NALF1, NDRG4, NEFM, NHSL2, NOVA1, NOX4, NRROS, PAMR1, PARD3B, PGAP4, PHGDH, PLCB1, PLPP1, PODNL1, PPFIBP2, PTGES, PURG, RASL10B, RAVER2, RORB, SALL4, SAMD11, SCARA3, SETBP1, SLC16A2, SORCS2, SOX4, SPRY1, STK33, SV2A, TDRP, TMEM140, TMEM233, TUBB2B, VAT1L, VGF, VWCE, WNK3, XYLT1, YPEL4, ZSCAN23
Column: DataSheet_3.xlsx-Relationship_between_DEGs-Unnamed_21
Caption: downregulated during Neisseria and Borrelia infection was 157 and 97, respectively (Figure 4B and **Supplementary Data Sheet 3**)  Click here for additional data file

Genes (84): AADAT, ABCB4, ACVR2A, ADAMTS3, ANKH, ARHGAP20, ATP6V1G2, B4GALNT4, CACHD1, CACNA1C, CACNG8, CAMK4, CCN5, CHSY3, COLEC12, CORO6, CYB5R2, DDIT4L, DES, DGKI, ENPP2, EPHB3, EYA1, FAM124A, FAM180A, FGF12, FIGNL2, GOLGA8B, GPC2, GPR63, GRIK2, GRIP1, IFI6, KCNS3, LENG8, LRRC4, LRRN3, MAPK10, MATCAP1, MBNL3, MERTK, NAALAD2, NALF1, NDRG4, NEFM, NHSL2, NOVA1, NOX4, NRROS, PAMR1, PARD3B, PDE10A, PGAP4, PHGDH, PLCB1, PLPP1, PODNL1, PPFIBP2, PTGES, PURG, RASL10B, RAVER2, RORB, SALL4, SAMD11, SCARA3, SETBP1, SLC16A2, SORCS2, SOX4, SPRY1, STK33, SV2A, TDRP, TMEM140, TMEM233, TUBB2B, VAT1L, VGF, VWCE, WNK3, XYLT1, YPEL4, ZSCAN23
Column: DataSheet_3.xlsx-Relationship_between_DEGs-Unnamed_22
Caption: downregulated during Neisseria and Borrelia infection was 157 and 97, respectively (Figure 4B and **Supplementary Data Sheet 3**)  Click here for additional data file

Genes (23): COLEC12, CTSV, DNM1, NOD2, RAB20, RAB27B, RAB6B, RAB7B, RAB9B, RAC3, RASEF, RND3, RRAGD, RRAS, SYT1, SYT14, SYT5, SYT7, SYTL3, SYTL5, TICAM1, TLR2, TRIL
Column: Table_3.docx-0-Ensembl_ID
Caption: membrane proteins (all of these pathways govern cell adhesion) were significantly evoked (Figure 5; **Supplementary Table 3**)  Click here for additional data file

Genes (39): CD24, CDH11, CDH15, CDH18, CDH23, CLDN7, CYP1B1, EMB, F11R, FAT3, FBLN7, FERMT1, GPNMB, ICAM3, ICAM5, ITGA11, ITGA5, ITGB3, ITGB8, KITLG, L1CAM, LSAMP, MXRA8, NCAM1, NEO1, PARD3B, PCDH1, PCDH10, PCDH17, PCDH18, PCDH7, PCDHGA10, PCDHGB7, PTPRF, RIPOR2, SEMA4D, SEMA5A, SPP1, VCAM1
Column: Table_3.docx-1-ID
Caption: membrane proteins (all of these pathways govern cell adhesion) were significantly evoked (Figure 5; **Supplementary Table 3**)  Click here for additional data file

Genes (20): COL11A1, COL14A1, COL16A1, COL24A1, FMOD, HAPLN1, LAMA2, LOX, LOXL2, LOXL3, LOXL4, LUM, MMP1, MMP11, MMP13, MMP16, MMP2, MMP9, SERPINE1, VCAN
Column: Table_3.docx-2-ID
Caption: membrane proteins (all of these pathways govern cell adhesion) were significantly evoked (Figure 5; **Supplementary Table 3**)  Click here for additional data file

Genes (6): MT1A, MT1E, MT1M, MT1X, MT2A, MT3
Column: Table_3.docx-3-ID
Caption: membrane proteins (all of these pathways govern cell adhesion) were significantly evoked (Figure 5; **Supplementary Table 3**)  Click here for additional data file

Genes (23): ACVR2A, BMP2, BMPR1B, FMOD, FSTL3, GDF6, GDF7, GREM2, ID2, ID4, INHBB, NEO1, NOG, PITX2, PMEPA1, RGMA, SAMD9, SAMD9L, SERPINE1, SMAD1, SMAD6, TGFB2, TGFB3
Column: Table_3.docx-4-ID
Caption: membrane proteins (all of these pathways govern cell adhesion) were significantly evoked (Figure 5; **Supplementary Table 3**)  Click here for additional data file

Genes (9): CCND2, DACT3, DKK2, FZD1, LRP4, NKD1, TCF7, WNT11, WNT7B
Column: Table_3.docx-5-ID
Caption: membrane proteins (all of these pathways govern cell adhesion) were significantly evoked (Figure 5; **Supplementary Table 3**)  Click here for additional data file

Genes (52): ADM, CCL2, CCL20, CCL26, CCL28, CD69, CRLF1, CXCL1, CXCL10, CXCL2, CXCL3, CXCL5, CXCL8, CXCR4, EDA, FGG, HERC5, HLA-DPA1, HLA-G, IFI6, IFIT1, IFIT2, IFIT3, IFNLR1, IL16, IL1A, IL1B, IL1R2, IL32, IL33R, ISG15, LEP, MX1, MX2, OAS1, OAS2, OAS3, OASL, PF4, PI3, RIGI, RSAD2, SAA1, SAA2, SLPI, SOCS2, STAT1, TNFRSF11B, TNFSF10, TNFSF11, VEGFD, XAF1
Column: Table_3.docx-6-ID
Caption: membrane proteins (all of these pathways govern cell adhesion) were significantly evoked (Figure 5; **Supplementary Table 3**)  Click here for additional data file

Genes (106): ADGRA3, ADGRL3, APCDD1, ARFGEF3, ATRNL1, BAIAP3, BNIP3, C14orf132, C1QL2, C3orf80, CADPS, CALHM6, CBLN2, CCN3, CCN4, CD69, CILP2, CLDND2, COXFA4L2, CSMD2, DTNA, EDDM13, EFS, ELFN1, EMCN, ERFE, FAM171B, FAM174B, FAT3, FBLN7, FLVCR2, FRAS1, FRMD5, GAL3ST1, GASK1B, GLT8D2, GPM6B, GPR157, HMCN1, IGDCC4, ISM2, LCTL, LRFN5, LRRC2, LRRC32, LRRC4C, MEGF10, MEST, MFAP3L, MMRN2, MXRA5, MYADM, MYORG, NEDD9, NFATC4, NKD1, PCDH1, PCDH10, PCDH17, PCDH18, PCDHGA10, PCDHGB7, PIEZO2, PLCL2, PLXDC2, POSTN, PPP1R14C, PRSS16, PTGFRN, RHBDL2, RNF112, RTP4, SERPINF1, SGCD, SLAMF8, SLC16A6, SYNGR3, SYT14, SYTL3, SYTL5, TENM3, TMEFF2, TMEM108, TMEM116, TMEM117, TMEM119, TMEM130, TMEM132D, TMEM144, TMEM150C, TMEM169, TMEM200C, TMEM26, TMEM52B, TMEM74B, TMEM86A, TMEM91, TPBGL, TRIL, TRO, TSPAN11, TSPAN13, VSIR, VSTM4, WSCD1, ZNF804A
Column: DataSheet_4.xlsx-Neisseria__David-Annotation_cluster_-_Cell_Adhesion
Caption: as cell adhesion, extracellular matrix organization, cytokine signaling, and so on (Figures 4C, D; **Supplementary Sata Sheet 4**)  Click here for additional data file

Genes (100): ADGRA3, ADGRL3, ARFGEF3, ASPHD1, B4GALNT4, BAIAP3, BICC1, C14orf132, C3orf80, CACHD1, CADPS, CALHM6, CAVIN4, CCN3, CCN4, CCN5, CILP2, COXFA4L2, CSMD2, DRAXIN, ELFN1, EMCN, EN1, FAM171B, FAT3, FERMT1, FLVCR2, FRAS1, FRMD5, GADD45B, GAL3ST1, GASK1B, GDF6, GLT8D2, GOLGA8B, GPM6B, GPR63, HMCN1, ID1, LRFN5, LRRC4, LRRC4C, LRRN3, MAB21L2, MBNL3, MEGF10, MEST, MN1, MSX1, MXRA5, NALF1, NDRG4, NEDD9, NFATC4, NRROS, PCDH1, PCDH10, PCDH17, PCDH18, PCDHGA10, PCDHGB7, PGAP4, PIEZO2, PLXDC2, PODNL1, POSTN, PPP1R14C, PROX1, PRRX1, PRRX2, PTGFRN, RNF112, SCARA3, SLAMF8, SORCS2, SOX11, SYNGR3, SYT14, SYTL3, SYTL5, TENM3, TESMIN, TMEM116, TMEM119, TMEM130, TMEM132D, TMEM140, TMEM150C, TMEM233, TMEM52B, TMEM86A, TRO, TSPAN11, VSTM4, WSCD1, ZC4H2, ZDHHC19, ZIC1, ZNF804A, ZSCAN2
Column: DataSheet_4.xlsx-Borrelia_David-Annotation_cluster_-_Developmental_proteins
Caption: as cell adhesion, extracellular matrix organization, cytokine signaling, and so on (Figures 4C, D; **Supplementary Sata Sheet 4**)  Click here for additional data file

Paper: PMC10766361 (part 2 of 2)
